Paper: PMC7803610
Source: Rummagene, which extracts columns of genes from supplementary tables. Genes are given as human symbols even where the study used another organism, and not in the table's order.

Column: enm-2020-735.nxml--Nearby_gene
Genes (7): NUP58 IRX3 CDH4 MAP2K5 OCA2 SPAG7 WWOX
